Paper: PMC6962646 (part 10 of 15)
Source: Rummagene, which extracts columns of genes from supplementary tables. Genes are given as human symbols even where the study used another organism, and not in the table's order.

Column: mmc2.xlsx-StemCell_Genesets_2018-Unnamed_418
Caption: (Figure S6C). Direct, pairwise comparison of gene set enrichment analysis (Schwarzer et al., 2017) (**Table S3**)  Table S3. Gene Sets for Gene Set Enrichment Analysis
Genes (9): DPY19L2, MAB21L2, MFAP3L, OXSR1, PROX1, SLC7A2, SPAG1, TPPP3, ZCCHC14

Column: mmc2.xlsx-StemCell_Genesets_2018-Unnamed_419
Caption: (Figure S6C). Direct, pairwise comparison of gene set enrichment analysis (Schwarzer et al., 2017) (**Table S3**)  Table S3. Gene Sets for Gene Set Enrichment Analysis
Genes (11): ABTB2, CLDN1, MICAL2, PTGER4, RILP, SLC7A3, SOX14, SOX21, SPRED2, TASP1, TRIM28

Column: mmc2.xlsx-StemCell_Genesets_2018-Unnamed_420
Caption: (Figure S6C). Direct, pairwise comparison of gene set enrichment analysis (Schwarzer et al., 2017) (**Table S3**)  Table S3. Gene Sets for Gene Set Enrichment Analysis
Genes (11): CD69, DDR1, DNAH3, IL1RAPL2, MLF1, NDUFV2, NPY1R, PTPRT, SLC9A2, SLITRK4, TAP1

Column: mmc2.xlsx-StemCell_Genesets_2018-Unnamed_421
Caption: (Figure S6C). Direct, pairwise comparison of gene set enrichment analysis (Schwarzer et al., 2017) (**Table S3**)  Table S3. Gene Sets for Gene Set Enrichment Analysis
Genes (10): AFDN, BLID, ENDOD1, HOXD8, POU4F2, PRPF40A, PTPRU, SLCO2A1, SPON2, TLX2

Column: mmc2.xlsx-StemCell_Genesets_2018-Unnamed_422
Caption: (Figure S6C). Direct, pairwise comparison of gene set enrichment analysis (Schwarzer et al., 2017) (**Table S3**)  Table S3. Gene Sets for Gene Set Enrichment Analysis
Genes (11): BARX1, HOXB3, HPCAL4, IGDCC3, IRAK3, MMP28, NR4A2, PEX19, RPS16, SLC31A2, SLIT3

Column: mmc2.xlsx-StemCell_Genesets_2018-Unnamed_423
Caption: (Figure S6C). Direct, pairwise comparison of gene set enrichment analysis (Schwarzer et al., 2017) (**Table S3**)  Table S3. Gene Sets for Gene Set Enrichment Analysis
Genes (9): C9orf40, CGB7, CTCF, GJB2, IFI44, MN1, RAB20, SCAF8, SMAD3

Column: mmc2.xlsx-StemCell_Genesets_2018-Unnamed_424
Caption: (Figure S6C). Direct, pairwise comparison of gene set enrichment analysis (Schwarzer et al., 2017) (**Table S3**)  Table S3. Gene Sets for Gene Set Enrichment Analysis
Genes (9): ADAMTS15, B4GALT6, CBX1, COPZ1, HMX2, POU4F3, RASGRF1, SMOC2, SORCS1

Column: mmc2.xlsx-StemCell_Genesets_2018-Unnamed_425
Caption: (Figure S6C). Direct, pairwise comparison of gene set enrichment analysis (Schwarzer et al., 2017) (**Table S3**)  Table S3. Gene Sets for Gene Set Enrichment Analysis
Genes (9): CHDH, DNAJC22, DUOXA1, KCNH3, MPP2, RAX, SNCAIP, TEDC2, VEGFC

Column: mmc2.xlsx-StemCell_Genesets_2018-Unnamed_426
Caption: (Figure S6C). Direct, pairwise comparison of gene set enrichment analysis (Schwarzer et al., 2017) (**Table S3**)  Table S3. Gene Sets for Gene Set Enrichment Analysis
Genes (7): FOXF2, HLA-B, MCMBP, MT1X, PAX5, PTGDR, RELN

Column: mmc2.xlsx-StemCell_Genesets_2018-Unnamed_427
Caption: (Figure S6C). Direct, pairwise comparison of gene set enrichment analysis (Schwarzer et al., 2017) (**Table S3**)  Table S3. Gene Sets for Gene Set Enrichment Analysis
Genes (7): CSMD3, CUL3, EPB41L4B, FBXO39, MYB, REM1, SLC25A28

Column: mmc2.xlsx-StemCell_Genesets_2018-Unnamed_428
Caption: (Figure S6C). Direct, pairwise comparison of gene set enrichment analysis (Schwarzer et al., 2017) (**Table S3**)  Table S3. Gene Sets for Gene Set Enrichment Analysis
Genes (7): CDCA5, GTF2B, IL10RA, NPHS2, PTPRU, RGL3, RYR3

Column: mmc2.xlsx-StemCell_Genesets_2018-Unnamed_429
Caption: (Figure S6C). Direct, pairwise comparison of gene set enrichment analysis (Schwarzer et al., 2017) (**Table S3**)  Table S3. Gene Sets for Gene Set Enrichment Analysis
Genes (9): HMMR, LEF1, MYCL, NTN1, PPM1K, RGS20, SNX10, SPOCK2, TRPC5

Column: mmc2.xlsx-StemCell_Genesets_2018-Unnamed_430
Caption: (Figure S6C). Direct, pairwise comparison of gene set enrichment analysis (Schwarzer et al., 2017) (**Table S3**)  Table S3. Gene Sets for Gene Set Enrichment Analysis
Genes (9): DPF3, HRK, MYCN, QRFPR, RNF150, SLC25A27, SPAG6, SVBP, TRIM22

Column: mmc2.xlsx-StemCell_Genesets_2018-Unnamed_431
Caption: (Figure S6C). Direct, pairwise comparison of gene set enrichment analysis (Schwarzer et al., 2017) (**Table S3**)  Table S3. Gene Sets for Gene Set Enrichment Analysis
Genes (9): ADM, CDKN2C, EPHB1, GEMIN6, MYO15A, PTH2, RSRC1, SLC9A9, SPP1

Column: mmc2.xlsx-StemCell_Genesets_2018-Unnamed_432
Caption: (Figure S6C). Direct, pairwise comparison of gene set enrichment analysis (Schwarzer et al., 2017) (**Table S3**)  Table S3. Gene Sets for Gene Set Enrichment Analysis
Genes (8): APP, BRCA2, DACH1, EPB41L4A, HOXC12, MYO1B, RTN4RL1, TRIM51

Column: mmc2.xlsx-StemCell_Genesets_2018-Unnamed_433
Caption: (Figure S6C). Direct, pairwise comparison of gene set enrichment analysis (Schwarzer et al., 2017) (**Table S3**)  Table S3. Gene Sets for Gene Set Enrichment Analysis
Genes (9): C5orf34, MSC, MYO1D, PSEN2, RTN4RL2, SLC40A1, SRGAP1, STMN2, WT1

Column: mmc2.xlsx-StemCell_Genesets_2018-Unnamed_434
Caption: (Figure S6C). Direct, pairwise comparison of gene set enrichment analysis (Schwarzer et al., 2017) (**Table S3**)  Table S3. Gene Sets for Gene Set Enrichment Analysis
Genes (9): ADAMTS6, ADRB3, ARHGEF38, LHX5, NAB2, RYR2, SRRM2, VDR, ZNF165

Column: mmc2.xlsx-StemCell_Genesets_2018-Unnamed_435
Caption: (Figure S6C). Direct, pairwise comparison of gene set enrichment analysis (Schwarzer et al., 2017) (**Table S3**)  Table S3. Gene Sets for Gene Set Enrichment Analysis
Genes (9): CNTN2, GRIK3, H2AC12, NAT14, NEUROD1, RMI1, SCARF2, SSBP2, ZDHHC21

Column: mmc2.xlsx-StemCell_Genesets_2018-Unnamed_436
Caption: (Figure S6C). Direct, pairwise comparison of gene set enrichment analysis (Schwarzer et al., 2017) (**Table S3**)  Table S3. Gene Sets for Gene Set Enrichment Analysis
Genes (8): ASPNAT, GABRA4, H4C5, SCN4B, SEMA5B, SHC3, ST6GALNAC3, UBE2C

Column: mmc2.xlsx-StemCell_Genesets_2018-Unnamed_437
Caption: (Figure S6C). Direct, pairwise comparison of gene set enrichment analysis (Schwarzer et al., 2017) (**Table S3**)  Table S3. Gene Sets for Gene Set Enrichment Analysis
Genes (9): AMOT, DCHS2, KIAA0040, NAV1, OTOP1, PAX3, SEMA6A, SSBP2, ST8SIA2

Column: mmc2.xlsx-StemCell_Genesets_2018-Unnamed_438
Caption: (Figure S6C). Direct, pairwise comparison of gene set enrichment analysis (Schwarzer et al., 2017) (**Table S3**)  Table S3. Gene Sets for Gene Set Enrichment Analysis
Genes (7): CSNK1E, MFSD1, MGARP, NCAM1, RTL4, SEMA6D, STK32B

Column: mmc2.xlsx-StemCell_Genesets_2018-Unnamed_439
Caption: (Figure S6C). Direct, pairwise comparison of gene set enrichment analysis (Schwarzer et al., 2017) (**Table S3**)  Table S3. Gene Sets for Gene Set Enrichment Analysis
Genes (9): CMC1, COXFA4L2, FEZF2, GPER1, INHBB, NTN1, SERPINE2, SLIT1, STMN2

Column: mmc2.xlsx-StemCell_Genesets_2018-Unnamed_440
Caption: (Figure S6C). Direct, pairwise comparison of gene set enrichment analysis (Schwarzer et al., 2017) (**Table S3**)  Table S3. Gene Sets for Gene Set Enrichment Analysis
Genes (9): ALX4, C2CD4A, CEMIP2, CENPW, CHRD, MAPK11, NEFH, SFRP5, STOM

Column: mmc2.xlsx-StemCell_Genesets_2018-Unnamed_441
Caption: (Figure S6C). Direct, pairwise comparison of gene set enrichment analysis (Schwarzer et al., 2017) (**Table S3**)  Table S3. Gene Sets for Gene Set Enrichment Analysis
Genes (8): COL8A1, FLRT3, KCNC4, NFIC, OMA1, POU3F1, SFXN3, STOX2

Column: mmc2.xlsx-StemCell_Genesets_2018-Unnamed_442
Caption: (Figure S6C). Direct, pairwise comparison of gene set enrichment analysis (Schwarzer et al., 2017) (**Table S3**)  Table S3. Gene Sets for Gene Set Enrichment Analysis
Genes (9): BTG2, COL4A6, CPEB2, GLIS3, NFIL3, SHC3, STRBP, TMEFF2, UCP1

Column: mmc2.xlsx-StemCell_Genesets_2018-Unnamed_443
Caption: (Figure S6C). Direct, pairwise comparison of gene set enrichment analysis (Schwarzer et al., 2017) (**Table S3**)  Table S3. Gene Sets for Gene Set Enrichment Analysis
Genes (9): DSCAML1, HHIP, MXD1, NFIX, NKX2-2, PRKG1, SHH, SPAG5, SULF2

Column: mmc2.xlsx-StemCell_Genesets_2018-Unnamed_444
Caption: (Figure S6C). Direct, pairwise comparison of gene set enrichment analysis (Schwarzer et al., 2017) (**Table S3**)  Table S3. Gene Sets for Gene Set Enrichment Analysis
Genes (8): HOXA3, NECAB1, NHS, OAF, RTN4RL2, SHOX2, SVEP1, UBXN7

Column: mmc2.xlsx-StemCell_Genesets_2018-Unnamed_445
Caption: (Figure S6C). Direct, pairwise comparison of gene set enrichment analysis (Schwarzer et al., 2017) (**Table S3**)  Table S3. Gene Sets for Gene Set Enrichment Analysis
Genes (9): ADD1, CCN2, MMP2, NEFL, NID2, RBMS3, SIDT1, SYCP1, WNT16

Column: mmc2.xlsx-StemCell_Genesets_2018-Unnamed_446
Caption: (Figure S6C). Direct, pairwise comparison of gene set enrichment analysis (Schwarzer et al., 2017) (**Table S3**)  Table S3. Gene Sets for Gene Set Enrichment Analysis
Genes (9): BARX2, CENPU, KCNJ3, NIPA1, PNO1, SCNN1G, SEMA6D, SIM1, SYCP2L

Column: mmc2.xlsx-StemCell_Genesets_2018-Unnamed_447
Caption: (Figure S6C). Direct, pairwise comparison of gene set enrichment analysis (Schwarzer et al., 2017) (**Table S3**)  Table S3. Gene Sets for Gene Set Enrichment Analysis
Genes (9): DNAJB6, GDI1, NKD1, PDZD2, PPM1E, SIX1, SYDE2, TAP1, UNC5C

Column: mmc2.xlsx-StemCell_Genesets_2018-Unnamed_448
Caption: (Figure S6C). Direct, pairwise comparison of gene set enrichment analysis (Schwarzer et al., 2017) (**Table S3**)  Table S3. Gene Sets for Gene Set Enrichment Analysis
Genes (9): CADM3, EYA4, GDF6, NKPD1, PFKFB4, SGPP2, SIX2, SYK, VSIG10

Column: mmc2.xlsx-StemCell_Genesets_2018-Unnamed_449
Caption: (Figure S6C). Direct, pairwise comparison of gene set enrichment analysis (Schwarzer et al., 2017) (**Table S3**)  Table S3. Gene Sets for Gene Set Enrichment Analysis
Genes (9): C11orf24, COLGALT2, DOK6, DUOX1, NR2F6, RIMKLA, RPS6KA2, SIX3, SYNE1

Column: mmc2.xlsx-StemCell_Genesets_2018-Unnamed_450
Caption: (Figure S6C). Direct, pairwise comparison of gene set enrichment analysis (Schwarzer et al., 2017) (**Table S3**)  Table S3. Gene Sets for Gene Set Enrichment Analysis
Genes (8): KLHL35, MCM4, NR3C2, PLP1, RIMBP3B, SAA1, SIX6, SYNE2

Column: mmc2.xlsx-StemCell_Genesets_2018-Unnamed_451
Caption: (Figure S6C). Direct, pairwise comparison of gene set enrichment analysis (Schwarzer et al., 2017) (**Table S3**)  Table S3. Gene Sets for Gene Set Enrichment Analysis
Genes (9): BHLHE23, CYP39A1, EIF5A2, ERGIC2, NDUFA13, NPTX1, NR4A2, SLC16A2, SYT16

Column: mmc2.xlsx-StemCell_Genesets_2018-Unnamed_452
Caption: (Figure S6C). Direct, pairwise comparison of gene set enrichment analysis (Schwarzer et al., 2017) (**Table S3**)  Table S3. Gene Sets for Gene Set Enrichment Analysis
Genes (9): C2orf69, DLK1, FOXL1, NRARP, RNF128, SLC23A3, SPSB1, SYTL4, TACSTD2

Column: mmc2.xlsx-StemCell_Genesets_2018-Unnamed_453
Caption: (Figure S6C). Direct, pairwise comparison of gene set enrichment analysis (Schwarzer et al., 2017) (**Table S3**)  Table S3. Gene Sets for Gene Set Enrichment Analysis
Genes (9): ARL6IP6, BMPR1B, GPR12, GRK5, NTF4, SLC30A3, TBC1D30, TM2D3, TRPC5

Column: mmc2.xlsx-StemCell_Genesets_2018-Unnamed_454
Caption: (Figure S6C). Direct, pairwise comparison of gene set enrichment analysis (Schwarzer et al., 2017) (**Table S3**)  Table S3. Gene Sets for Gene Set Enrichment Analysis
Genes (8): GDA, HERPUD1, KIF15, NT5C1A, NTN3, SLC32A1, TBX4, TSLP

Column: mmc2.xlsx-StemCell_Genesets_2018-Unnamed_455
Caption: (Figure S6C). Direct, pairwise comparison of gene set enrichment analysis (Schwarzer et al., 2017) (**Table S3**)  Table S3. Gene Sets for Gene Set Enrichment Analysis
Genes (9): ARL10, KCNC2, NUAK1, RFWD3, SLIT2, SPAG6, TC2N, TSPAN6, USP42

Column: mmc2.xlsx-StemCell_Genesets_2018-Unnamed_456
Caption: (Figure S6C). Direct, pairwise comparison of gene set enrichment analysis (Schwarzer et al., 2017) (**Table S3**)  Table S3. Gene Sets for Gene Set Enrichment Analysis
Genes (9): ABI2, CDH7, FGFBP1, OLFML2B, PAX6, SCTR, SLITRK3, SRRM2, TCEAL2

Column: mmc2.xlsx-StemCell_Genesets_2018-Unnamed_457
Caption: (Figure S6C). Direct, pairwise comparison of gene set enrichment analysis (Schwarzer et al., 2017) (**Table S3**)  Table S3. Gene Sets for Gene Set Enrichment Analysis
Genes (9): CELF3, DIPK2A, FBXL8, G0S2, NPNT, NPTX1, OPTC, SLITRK4, TCEAL5

Column: mmc2.xlsx-StemCell_Genesets_2018-Unnamed_458
Caption: (Figure S6C). Direct, pairwise comparison of gene set enrichment analysis (Schwarzer et al., 2017) (**Table S3**)  Table S3. Gene Sets for Gene Set Enrichment Analysis
Genes (9): ALOXE3, CUEDC1, EFHD2, HOXD13, MYB, OSBP2, SFRP5, SLITRK5, TCF20

Column: mmc2.xlsx-StemCell_Genesets_2018-Unnamed_459
Caption: (Figure S6C). Direct, pairwise comparison of gene set enrichment analysis (Schwarzer et al., 2017) (**Table S3**)  Table S3. Gene Sets for Gene Set Enrichment Analysis
Genes (8): CEPT1, HPCAL1, NR2F2, NT5C, OTOP1, PABPC1L2A, SMARCA2, TCF7L1

Column: mmc2.xlsx-StemCell_Genesets_2018-Unnamed_460
Caption: (Figure S6C). Direct, pairwise comparison of gene set enrichment analysis (Schwarzer et al., 2017) (**Table S3**)  Table S3. Gene Sets for Gene Set Enrichment Analysis
Genes (9): ARRDC3, CFAP91, KCND3, KCNQ3, LAMB1, MTMR6, OTUB2, SOX18, TES

Column: mmc2.xlsx-StemCell_Genesets_2018-Unnamed_461
Caption: (Figure S6C). Direct, pairwise comparison of gene set enrichment analysis (Schwarzer et al., 2017) (**Table S3**)  Table S3. Gene Sets for Gene Set Enrichment Analysis
Genes (9): BNIP3, CCBE1, KCNH1, SOX21, SRCIN1, SYT12, TEX15, TSSK6, WDR5

Column: mmc2.xlsx-StemCell_Genesets_2018-Unnamed_462
Caption: (Figure S6C). Direct, pairwise comparison of gene set enrichment analysis (Schwarzer et al., 2017) (**Table S3**)  Table S3. Gene Sets for Gene Set Enrichment Analysis
Genes (9): ASPM, JUN, NEUROG1, P2RX5, PAX7, RIMBP3C, SOX3, TFAP2C, TGFBR2

Column: mmc2.xlsx-StemCell_Genesets_2018-Unnamed_463
Caption: (Figure S6C). Direct, pairwise comparison of gene set enrichment analysis (Schwarzer et al., 2017) (**Table S3**)  Table S3. Gene Sets for Gene Set Enrichment Analysis
Genes (9): LRRC3B, NLRP3, P2RX6, RASGRF1, SLFN11, SLITRK3, SOX7, TFPI2, ZMYM2

Column: mmc2.xlsx-StemCell_Genesets_2018-Unnamed_464
Caption: (Figure S6C). Direct, pairwise comparison of gene set enrichment analysis (Schwarzer et al., 2017) (**Table S3**)  Table S3. Gene Sets for Gene Set Enrichment Analysis
Genes (9): APOL2, FBXL8, ITGA4, MRPL11, OTOP2, P2RY2, SDC2, SOX9, THBS4

Column: mmc2.xlsx-StemCell_Genesets_2018-Unnamed_465
Caption: (Figure S6C). Direct, pairwise comparison of gene set enrichment analysis (Schwarzer et al., 2017) (**Table S3**)  Table S3. Gene Sets for Gene Set Enrichment Analysis
Genes (9): BIRC2, DRD5, LMNB1, NAGS, PAPLN, RAB40B, RAX, SPATA3, THRB

Column: mmc2.xlsx-StemCell_Genesets_2018-Unnamed_466
Caption: (Figure S6C). Direct, pairwise comparison of gene set enrichment analysis (Schwarzer et al., 2017) (**Table S3**)  Table S3. Gene Sets for Gene Set Enrichment Analysis
Genes (9): CDH23, CNTFR, PAPOLA, PARD6B, PPP3CC, SLITRK1, SPON1, TCF21, THY1

Column: mmc2.xlsx-StemCell_Genesets_2018-Unnamed_467
Caption: (Figure S6C). Direct, pairwise comparison of gene set enrichment analysis (Schwarzer et al., 2017) (**Table S3**)  Table S3. Gene Sets for Gene Set Enrichment Analysis
Genes (8): CBX8, DSC3, EIF2S1, OSGEPL1, PBX3, SHOX2, SRD5A2, TMEFF2

Column: mmc2.xlsx-StemCell_Genesets_2018-Unnamed_468
Caption: (Figure S6C). Direct, pairwise comparison of gene set enrichment analysis (Schwarzer et al., 2017) (**Table S3**)  Table S3. Gene Sets for Gene Set Enrichment Analysis
Genes (9): CASZ1, CRYBA2, EGR3, KCNIP2, PCBP4, SSTR1, TIGD2, TMEM108, ZMIZ2

Column: mmc2.xlsx-StemCell_Genesets_2018-Unnamed_469
Caption: (Figure S6C). Direct, pairwise comparison of gene set enrichment analysis (Schwarzer et al., 2017) (**Table S3**)  Table S3. Gene Sets for Gene Set Enrichment Analysis
Genes (8): EPHA5, HPRT1, LAMB3, OLIG2, PCDH19, SSTR4, TMEM132B, VGLL2

Column: mmc2.xlsx-StemCell_Genesets_2018-Unnamed_470
Caption: (Figure S6C). Direct, pairwise comparison of gene set enrichment analysis (Schwarzer et al., 2017) (**Table S3**)  Table S3. Gene Sets for Gene Set Enrichment Analysis
Genes (9): ARMCX3, ECEL1, HOXA9, LBX1, PAX6, PCDH7, PIGM, ST8SIA2, TMEM47

Column: mmc2.xlsx-StemCell_Genesets_2018-Unnamed_471
Caption: (Figure S6C). Direct, pairwise comparison of gene set enrichment analysis (Schwarzer et al., 2017) (**Table S3**)  Table S3. Gene Sets for Gene Set Enrichment Analysis
Genes (9): ENTPD4, IER5L, NKX2-3, NT5E, PCDHGC3, ST8SIA3, ST8SIA4, TFAP2E, TLCD4

Column: mmc2.xlsx-StemCell_Genesets_2018-Unnamed_472
Caption: (Figure S6C). Direct, pairwise comparison of gene set enrichment analysis (Schwarzer et al., 2017) (**Table S3**)  Table S3. Gene Sets for Gene Set Enrichment Analysis
Genes (8): ANXA4, C1QL1, LRRTM1, MESP1, PCGF2, SFRP1, STXBP6, WDR54

Column: mmc2.xlsx-StemCell_Genesets_2018-Unnamed_473
Caption: (Figure S6C). Direct, pairwise comparison of gene set enrichment analysis (Schwarzer et al., 2017) (**Table S3**)  Table S3. Gene Sets for Gene Set Enrichment Analysis
Genes (9): DLL3, HAND2, HOXD8, MAPT, OPTN, OTOP3, PCOLCE2, SVEP1, TRIM36

Column: mmc2.xlsx-StemCell_Genesets_2018-Unnamed_474
Caption: (Figure S6C). Direct, pairwise comparison of gene set enrichment analysis (Schwarzer et al., 2017) (**Table S3**)  Table S3. Gene Sets for Gene Set Enrichment Analysis
Genes (8): KCND3, MLPH, P2RX5, PCYOX1L, S1PR1, TACSTD2, TAFA4, TRPA1

Column: mmc2.xlsx-StemCell_Genesets_2018-Unnamed_475
Caption: (Figure S6C). Direct, pairwise comparison of gene set enrichment analysis (Schwarzer et al., 2017) (**Table S3**)  Table S3. Gene Sets for Gene Set Enrichment Analysis
Genes (9): ASTN1, GOLM2, NKX2-2, PDE1B, TAL1, TFAP2D, TMEFF2, TRPC3, WEE1

Column: mmc2.xlsx-StemCell_Genesets_2018-Unnamed_476
Caption: (Figure S6C). Direct, pairwise comparison of gene set enrichment analysis (Schwarzer et al., 2017) (**Table S3**)  Table S3. Gene Sets for Gene Set Enrichment Analysis
Genes (9): ANOS1, CNRIP1, PCDH17, PDE2A, SATB2, TBL1Y, TBR1, TMOD2, TRPC6

Column: mmc2.xlsx-StemCell_Genesets_2018-Unnamed_477
Caption: (Figure S6C). Direct, pairwise comparison of gene set enrichment analysis (Schwarzer et al., 2017) (**Table S3**)  Table S3. Gene Sets for Gene Set Enrichment Analysis
Genes (9): ADAP2, CLEC14A, FZD10, KIAA0513, MRPS18B, PDE8A, TBX15, THOP1, TSPAN13

Column: mmc2.xlsx-StemCell_Genesets_2018-Unnamed_478
Caption: (Figure S6C). Direct, pairwise comparison of gene set enrichment analysis (Schwarzer et al., 2017) (**Table S3**)  Table S3. Gene Sets for Gene Set Enrichment Analysis
Genes (9): CALCA, DMRT2, KLHDC1, MCM7, NPAS4, PAQR7, PDGFA, TBX18, TSPAN2

Column: mmc2.xlsx-StemCell_Genesets_2018-Unnamed_479
Caption: (Figure S6C). Direct, pairwise comparison of gene set enrichment analysis (Schwarzer et al., 2017) (**Table S3**)  Table S3. Gene Sets for Gene Set Enrichment Analysis
Genes (9): CRIM1, ESX1, GATA2, GRIN3A, PDGFC, PHLDA2, RORB, TBX2, TTC28

Column: mmc2.xlsx-StemCell_Genesets_2018-Unnamed_480
Caption: (Figure S6C). Direct, pairwise comparison of gene set enrichment analysis (Schwarzer et al., 2017) (**Table S3**)  Table S3. Gene Sets for Gene Set Enrichment Analysis
Genes (8): HPSE2, PDIA5, RAD18, SHQ1, SLC24A4, TBX20, TUBA4A, VSX2

Column: mmc2.xlsx-StemCell_Genesets_2018-Unnamed_481
Caption: (Figure S6C). Direct, pairwise comparison of gene set enrichment analysis (Schwarzer et al., 2017) (**Table S3**)  Table S3. Gene Sets for Gene Set Enrichment Analysis
Genes (8): EPB41L4A, NECTIN3, PAPOLG, PERP, PIR, TBX3, TUBB2A, ZFYVE28

Column: mmc2.xlsx-StemCell_Genesets_2018-Unnamed_482
Caption: (Figure S6C). Direct, pairwise comparison of gene set enrichment analysis (Schwarzer et al., 2017) (**Table S3**)  Table S3. Gene Sets for Gene Set Enrichment Analysis
Genes (9): CDK14, EYA4, LBR, LRATD1, MVP, SLIT1, TBX4, TSPAN6, TUBB2B

Column: mmc2.xlsx-StemCell_Genesets_2018-Unnamed_483
Caption: (Figure S6C). Direct, pairwise comparison of gene set enrichment analysis (Schwarzer et al., 2017) (**Table S3**)  Table S3. Gene Sets for Gene Set Enrichment Analysis
Genes (8): BCL2L12, COL2A1, ESPN, MOSPD1, PHF21B, PIP5K1B, TBX5, TRHDE

Column: mmc2.xlsx-StemCell_Genesets_2018-Unnamed_484
Caption: (Figure S6C). Direct, pairwise comparison of gene set enrichment analysis (Schwarzer et al., 2017) (**Table S3**)  Table S3. Gene Sets for Gene Set Enrichment Analysis
Genes (9): EMC9, FOXF1, HOXD1, LARP6, MED31, PHKA1, SHISA6, TCF21, UGT8

Column: mmc2.xlsx-StemCell_Genesets_2018-Unnamed_485
Caption: (Figure S6C). Direct, pairwise comparison of gene set enrichment analysis (Schwarzer et al., 2017) (**Table S3**)  Table S3. Gene Sets for Gene Set Enrichment Analysis
Genes (8): DUSP8, H2BC12, MAPT, NR2F2, PHLDB1, RPAIN, SLC39A13, USP2

Column: mmc2.xlsx-StemCell_Genesets_2018-Unnamed_486
Caption: (Figure S6C). Direct, pairwise comparison of gene set enrichment analysis (Schwarzer et al., 2017) (**Table S3**)  Table S3. Gene Sets for Gene Set Enrichment Analysis
Genes (8): FGF5, NSMCE2, PHLPP1, PKNOX2, PLLP, SLC1A4, TMEM88, USP44

Column: mmc2.xlsx-StemCell_Genesets_2018-Unnamed_487
Caption: (Figure S6C). Direct, pairwise comparison of gene set enrichment analysis (Schwarzer et al., 2017) (**Table S3**)  Table S3. Gene Sets for Gene Set Enrichment Analysis
Genes (8): CMTM2, HPSE2, LHFPL3, PAQR5, PHOSPHO1, SIX1, SMIM8, VLDLR

Column: mmc2.xlsx-StemCell_Genesets_2018-Unnamed_488
Caption: (Figure S6C). Direct, pairwise comparison of gene set enrichment analysis (Schwarzer et al., 2017) (**Table S3**)  Table S3. Gene Sets for Gene Set Enrichment Analysis
Genes (8): AGPAT3, HMGB1, MAFB, MT1B, OCA2, PLAUR, SLC16A11, VSIG1

Column: mmc2.xlsx-StemCell_Genesets_2018-Unnamed_489
Caption: (Figure S6C). Direct, pairwise comparison of gene set enrichment analysis (Schwarzer et al., 2017) (**Table S3**)  Table S3. Gene Sets for Gene Set Enrichment Analysis
Genes (8): ADARB2, COL6A1, EDEM2, PLEC, PRAC1, PRELID3B, SHC4, WDR17

Column: mmc2.xlsx-StemCell_Genesets_2018-Unnamed_490
Caption: (Figure S6C). Direct, pairwise comparison of gene set enrichment analysis (Schwarzer et al., 2017) (**Table S3**)  Table S3. Gene Sets for Gene Set Enrichment Analysis
Genes (9): GALK2, GATA3, MT1H, NFIX, PLK2, SOX1, TDRD6, UCHL3, ZBTB25

Column: mmc2.xlsx-StemCell_Genesets_2018-Unnamed_491
Caption: (Figure S6C). Direct, pairwise comparison of gene set enrichment analysis (Schwarzer et al., 2017) (**Table S3**)  Table S3. Gene Sets for Gene Set Enrichment Analysis
Genes (9): GSC2, KCNJ6, MT1B, PLVAP, QRFPR, THBD, WDHD1, ZC3HAV1, ZDHHC23

Column: mmc2.xlsx-StemCell_Genesets_2018-Unnamed_492
Caption: (Figure S6C). Direct, pairwise comparison of gene set enrichment analysis (Schwarzer et al., 2017) (**Table S3**)  Table S3. Gene Sets for Gene Set Enrichment Analysis
Genes (9): COL5A1, HOOK2, PDE8B, PLXNA1, SSTR2, TIAM2, VAX2, VSX1, ZFHX4

Column: mmc2.xlsx-StemCell_Genesets_2018-Unnamed_493
Caption: (Figure S6C). Direct, pairwise comparison of gene set enrichment analysis (Schwarzer et al., 2017) (**Table S3**)  Table S3. Gene Sets for Gene Set Enrichment Analysis
Genes (9): ADAM12, CD70, MXI1, NKX2-1, PLXNC1, POLD1, SLC6A5, VSX2, ZHX2

Column: mmc2.xlsx-StemCell_Genesets_2018-Unnamed_494
Caption: (Figure S6C). Direct, pairwise comparison of gene set enrichment analysis (Schwarzer et al., 2017) (**Table S3**)  Table S3. Gene Sets for Gene Set Enrichment Analysis
Genes (9): AQP5, CERK, HMX2, HOXD1, KRT34, PNPLA3, TLX1, ZEB2, ZIC5

Column: mmc2.xlsx-StemCell_Genesets_2018-Unnamed_495
Caption: (Figure S6C). Direct, pairwise comparison of gene set enrichment analysis (Schwarzer et al., 2017) (**Table S3**)  Table S3. Gene Sets for Gene Set Enrichment Analysis
Genes (8): CA10, COLGALT2, FGD6, PPM1J, PTK2, SIX3, TLX2, ZNF185

Column: mmc2.xlsx-StemCell_Genesets_2018-Unnamed_496
Caption: (Figure S6C). Direct, pairwise comparison of gene set enrichment analysis (Schwarzer et al., 2017) (**Table S3**)  Table S3. Gene Sets for Gene Set Enrichment Analysis
Genes (9): BBC3, CDK5, GRIK1, HOXA13, HTR2C, PPP1R13L, TLX3, TMEM59L, ZNF488

Column: mmc2.xlsx-StemCell_Genesets_2018-Unnamed_497
Caption: (Figure S6C). Direct, pairwise comparison of gene set enrichment analysis (Schwarzer et al., 2017) (**Table S3**)  Table S3. Gene Sets for Gene Set Enrichment Analysis
Genes (9): CRYBA2, LARS2, NKX2-8, PPP1R3D, RNF7, RTBDN, SERTM1, TMEFF2, ZNF552

Column: mmc2.xlsx-StemCell_Genesets_2018-Unnamed_498
Caption: (Figure S6C). Direct, pairwise comparison of gene set enrichment analysis (Schwarzer et al., 2017) (**Table S3**)  Table S3. Gene Sets for Gene Set Enrichment Analysis
Genes (9): CTH, DYNLL2, FOXC1, FOXE3, LAMA3, PPP1R9A, SLC30A3, TNFAIP2, ZNF586

Column: mmc2.xlsx-StemCell_Genesets_2018-Unnamed_499
Caption: (Figure S6C). Direct, pairwise comparison of gene set enrichment analysis (Schwarzer et al., 2017) (**Table S3**)  Table S3. Gene Sets for Gene Set Enrichment Analysis
Genes (8): BMX, LYRM2, PHOX2A, PRDM16, RRAD, TNXB, ZIC4, ZNF711

Column: mmc2.xlsx-StemCell_Genesets_2018-Unnamed_500
Caption: (Figure S6C). Direct, pairwise comparison of gene set enrichment analysis (Schwarzer et al., 2017) (**Table S3**)  Table S3. Gene Sets for Gene Set Enrichment Analysis
Genes (9): GRIA2, HOXC11, HPSE2, PRKAG2, SSTR1, TMEM141, TOX, UAP1, ZYG11A

Column: mmc2.xlsx-StemCell_Genesets_2018-Unnamed_501
Caption: (Figure S6C). Direct, pairwise comparison of gene set enrichment analysis (Schwarzer et al., 2017) (**Table S3**)  Table S3. Gene Sets for Gene Set Enrichment Analysis
Genes (8): ATOH1, CALU, FEV, PRKAR2A, PTBP1, PTGER4, SLCO2A1, TRADD

Column: mmc2.xlsx-StemCell_Genesets_2018-Unnamed_502
Caption: (Figure S6C). Direct, pairwise comparison of gene set enrichment analysis (Schwarzer et al., 2017) (**Table S3**)  Table S3. Gene Sets for Gene Set Enrichment Analysis
Genes (7): IRF1, PENK, SLC17A6, TRHDE, TRIM4, UNC5C, ZNF711

Column: mmc2.xlsx-StemCell_Genesets_2018-Unnamed_503
Caption: (Figure S6C). Direct, pairwise comparison of gene set enrichment analysis (Schwarzer et al., 2017) (**Table S3**)  Table S3. Gene Sets for Gene Set Enrichment Analysis
Genes (7): CGGBP1, ESX1, FRMPD4, FUT8, HOXC11, OAF, PRKCE

Column: mmc2.xlsx-StemCell_Genesets_2018-Unnamed_504
Caption: (Figure S6C). Direct, pairwise comparison of gene set enrichment analysis (Schwarzer et al., 2017) (**Table S3**)  Table S3. Gene Sets for Gene Set Enrichment Analysis
Genes (8): CAB39, COL12A1, ESYT3, ETFA, FOXF1, PRKG1, PRMT1, TRPC5

Column: mmc2.xlsx-StemCell_Genesets_2018-Unnamed_505
Caption: (Figure S6C). Direct, pairwise comparison of gene set enrichment analysis (Schwarzer et al., 2017) (**Table S3**)  Table S3. Gene Sets for Gene Set Enrichment Analysis
Genes (8): ANXA2R, CCR1, CD8A, FBLN7, NDE1, PROX1, TWIST2, WNT7A

Column: mmc2.xlsx-StemCell_Genesets_2018-Unnamed_506
Caption: (Figure S6C). Direct, pairwise comparison of gene set enrichment analysis (Schwarzer et al., 2017) (**Table S3**)  Table S3. Gene Sets for Gene Set Enrichment Analysis
Genes (8): CENPV, GBP4, HOXC4, NIN, PRAC1, SHOX, UBE2J1, WNT10A

Column: mmc2.xlsx-StemCell_Genesets_2018-Unnamed_507
Caption: (Figure S6C). Direct, pairwise comparison of gene set enrichment analysis (Schwarzer et al., 2017) (**Table S3**)  Table S3. Gene Sets for Gene Set Enrichment Analysis
Genes (8): DNAL1, ELMOD1, EYA2, GRIK3, MAPK4, PRTN3, RNF138, UCN

Column: mmc2.xlsx-StemCell_Genesets_2018-Unnamed_508
Caption: (Figure S6C). Direct, pairwise comparison of gene set enrichment analysis (Schwarzer et al., 2017) (**Table S3**)  Table S3. Gene Sets for Gene Set Enrichment Analysis
Genes (8): CASC3, FOXF2, GFRA2, PLEC, POU4F2, PTGER3, TRIM6, UNC5B
